Gene lists read by software from the paper's tables and supplementary files (Rummagene). Names were converted to human gene symbols, whatever the organism studied; row order is not kept.

Genes (6): BCR COL17A1 IGSF3 HYDIN IRF7 KMT2C
Column: 12920_2022_1285_MOESM2_ESM.xlsx-Sheet1-Unnamed_1
Caption: input by UPDio to detect UPD events based on MIE [3]. A total of **2**  Additional file 2. Table of identified variants annotated as pathogenic/likely pathogenic for the trio

Paper: PMC9206295
